Paper: PMC4583071
Source: Rummagene, which extracts columns of genes from supplementary tables. Genes are given as human symbols even where the study used another organism, and not in the table's order.

Column: cg5b00395.nxml--D
Genes (5): C7, C12orf57, C4A, C2, TBL1XR1
